Source: Rummagene, which extracts columns of genes from supplementary tables. Genes are given as human symbols even where the study used another organism, and not in the table's order.

Genes (17): ABCB11, ABCB4, BAAT, CYP27A1, CYP7A1, CYP7B1, CYP8B1, G6PC1, NR0B2, PCK2, PPARG, SLC10A1, SLC27A5, SLC51A, SLC51B, SLCO1B1, SLCO1B3
Column: mmc1.pdf-2-Genes; mmc2.docx-4-Name; mmc4.pdf-20-Genes

Genes (15): ABCB11, ABCB4, BAAT, CYP27A1, CYP7A1, CYP7B1, CYP8B1, G6PC1, PCK2, PPARG, SLC10A1, SLC27A5, SLC51A, SLC51B, SLCO1B1
Column: mmc4.pdf-5-SHP

Paper: PMC12721038
